Paper: PMC4591637
Gene lists read by software from the paper's tables and supplementary files (Rummagene). Names were converted to human gene symbols, whatever the organism studied; row order is not kept.

Column: 12886_2015_Article_112.nxml--Unnamed_0
Caption: were purchased from TaKaRa. The sequences of the primers used were listed in Table **1**  Sequence of GAPDH, CCL2, CCL3, CXCL1, CXCL2, IL-1β, TNF-α, IL-6 and IL-10GAPDHCCL2CCL3CXCL1CXCL2IL-1βTNF-αIL-6IL-10
Genes (7): IL6 CCL2 CXCL2 GAPDH IL10 CCL3 CXCL1
